Paper: PMC4339377
Source: Rummagene, which extracts columns of genes from supplementary tables. Genes are given as human symbols even where the study used another organism, and not in the table's order.

Column: pone.0116688.s008.docx-0-SH2_domain
Caption: **S2 Table**  Amino acid ‘Hot spot’ analysis for the pY+0 and pY-X binding sub-pockets in the hSTAT-SH2 domains.Based on the multiple sequence alignment and hSTAT models superimposition. Bold—group substitutions of the amino acids in comparison to hSTAT1.(DOCX)  Click here for additional data file
Genes (7): STAT5B, STAT1, STAT3, STAT6, STAT4, STAT5A, STAT2
